Paper: PMC7225321
Gene lists read by software from the paper's tables and supplementary files (Rummagene). Names were converted to human gene symbols, whatever the organism studied; row order is not kept.

Column: fpsyt-11-00349.nxml--Human_proteins_related_to_neuronal_migration
Caption: 41 HCMV heptapeptides are repeatedly distributed among 26 proteins associated with neuronal migration (see **Table 1**)  Heptapeptide sharing between HCMV and human proteins related to neuronal migrationSAV1SHHMAGI2ACK1SMAD2SMAD3BARH2CAC1BAP2AMK10RTN4LMNASOX1TOP2BSMAD21433E5HT2BDRD2FGFR1ALKAPBB1CADM1VAX1ALKSOX1VAX1ndF4PAK3RTN4ULK1BARH2CADM1SOX1VAX1CELR2NDF4PAK3RTN4
Genes (15): ALK, APBB1, CADM1, FGFR1, LMNA, MAGI2, RTN4, SAV1, SHH, SMAD2, SOX1, TNK2, TOP2B, ULK1, VAX1

Column: Table_1.docx-0-Entry_name
Caption: database. Duplicates were removed. The procedure yielded 373 protein sequences that are described in **Supplemental Table S1**  Click here for additional data file
Genes (256): ABL2, ADA, ADAM8, ADGRG1, AKT1, AKT2, ALK, APBB1, APBB2, APEX1, APOD, APOE, ARC, ARTN, ARX, ASCL1, ASPM, ASTN1, ATN1, ATOH1, AXL, BAX, BCL2, BMP2, BMP4, CADM1, CAPZB, CCDC88A, CCKAR, CCL2, CCL3, CCR4, CD302, CDC42, CDK5, CDKL5, CHL1, CNR2, CNTN2, CREB3, CUL3, CXCL12, CXCR4, DAB1, DCC, DCDC2, DCLK1, DCTN1, DCX, DDIT4, DISC1, DNAAF4, DNER, DRD1, DRD2, DTL, EDN3, EDNRB, EFEMP1, EFNA1, EFNA2, EFNA3, EFNA4, EFNA5, EFNB1, EFNB2, EFNB3, EMX2, EPHA2, EPHA3, EPHA4, EPHA8, EPHB1, EPHB3, ERBB2, ERBB4, ESR2, FABP7, FER, FES, FEZF1, FEZF2, FGF13, FGF8, FGF9, FGFR1, FGFR2, FLNA, FLNB, FOXB1, FYN, FZD3, GAS6, GATA3, GBX2, GDNF, GFRA1, GFRA3, GLI3, GPER1, GPM6A, GPX1, GRB2, GSK3B, HAND2, HES1, HEXB, HIF1A, HMOX1, HOOK3, HSPB1, IGF1R, ILK, IRX5, ISL1, JAG1, JAK2, KANK1, KISS1, L1CAM, LAMB1, LBX1, LEF1, LHX1, LHX5, LHX6, LIMK1, LMNA, LMX1B, LRP1, LRP6, LRRK2, LYN, MAG, MAGI2, MAPT, MARK1, MARK2, MATN2, MDGA1, MET, MINK1, MMP1, MNX1, MYH10, MYO1B, MYO6, NAV1, NDE1, NDEL1, NDNF, NET1, NEUROG2, NF1, NR2E1, NR4A2, NRCAM, NREP, NRG1, NRP1, NRP2, NRTN, NSMF, NT5C3A, NTF3, NTRK2, NTRK3, NUDC, PAFAH1B1, PAK3, PAX3, PAX6, PCM1, PCNT, PDPK1, PEX13, PEX2, PEX5, PEX7, PITX2, PITX3, PLAT, PNKP, POMT1, PROX1, PTEN, PTK2, PTK2B, PTK6, PTK7, PTPRK, RAB17, RAB7A, RAC1, RAF1, RAN, RAP1A, RAP2A, RELN, RET, RHOA, RILP, RIN1, ROBO1, ROBO2, ROBO3, ROCK1, RRAS, RTN4, RTTN, S1PR1, SATB2, SAV1, SCN1B, SCRIB, SGK1, SHB, SHC1, SHH, SIX1, SIX4, SLIT1, SLIT2, SMAD2, SMAD3, SMO, SMS, SOX1, SPAG9, SRC, SRF, SSR2, STMN2, STUB1, SUN1, SUN2, TBX20, TBX21, TGFB1, TGFB2, TLX3, TNF, TNK2, TOP2B, TSC1, TYRO3, ULK1, UNC5C, VAX1, VEGFA, WDR62, WNT11, WNT4, WNT5A, WNT5B, YAP1
